Paper: PMC6734647
Source: Rummagene, which extracts columns of genes from supplementary tables. Genes are given as human symbols even where the study used another organism, and not in the table's order.

Column: 41416_2019_427_MOESM4_ESM.xlsx-Sheet1-Unnamed_1; 41416_2019_427_MOESM4_ESM.xlsx-Sheet1-Unnamed_2
Caption: the mutation statuses was seen in many of these genes (Table 2, Supplementary Table **3**)  Supplementary Table 3. Mutations in known cancer genes
Genes (23): ARID1A, NRAS, SOX9, ERBB2, SMAD4, PIK3CA, KRAS, MLH3, APC, FBXW7, POLE, ACVR2A, CTNNB1, ACVR1B, ERBB3, SMAD3, BRAF, MLH1, TP53, TCF7L2, PTEN, MSH2, MSH3

Column: 41416_2019_427_MOESM3_ESM.xlsx-Sheet1-Unnamed_2; 41416_2019_427_MOESM3_ESM.xlsx-Sheet1-Unnamed_3
Caption: The majority of the mutations were unique within tumour pairs (Fig. 1). Out of **2**  Supplementary Table 2. Exact same changes within each pair
Genes (60): DLAT, TM9SF3, CR2, ZCCHC7, COBLL1, OR51E2, ZDBF2, RAB3GAP2, ADGRV1, NR2C2, CCDC28A, MSH6, TCERG1, QKI, PRRG1, SYCP2, RNF43, TMA16, FAM9A, RPL22, LMAN1, CKAP2, NKTR, TCF20, SNUPN, BMPR2, SRPRA, SLC24A5, SGO2, DAB2IP, ZNF365, SEC31A, MIS18BP1, XPNPEP1, NOAZFP, CBX5, USF3, SACS, BAX, ACVR2A, ENO4, BRWD1, RFX6, TSC22D4, C6orf89, OR9A4, ATP8B1, TMEM196, HMMR, APC, GRB14, BRSK1, SLC60A2, BRAF, KCNA4, UBR5, SLC9C2, NFRKB, OR14C36, RMDN2

Column: 41416_2019_427_MOESM5_ESM.xlsx-Sheet1-Unnamed_1
Caption: genes listed above, there were altogether four tumour pairs with such genes (Supplementary Table **4**)  Supplementary Table 4. List of genes with two different truncating mutations within a pair
Genes (44): TIGD7, ZFHX4, NIPBL, EIF4G3, WASHC4, GLI3, SYCP1, UPF3A, CENPC, KIF13A, EML6, CSPG4, RBM27, MAP10, ITGB4, ANK3, FIP1L1, CACNA1D, UGT1A8, CDC7, MYO16, TRIM51, FAM133A, TACC3, TBC1D23, CDK12, WDFY3, LNPEP, ABCA5, CPLANE1, NT5DC1, DOCK5, ROBO2, ZBTB7C, CCDC175, ENO4, RGL2, PAK6, METTL6, MDN1, ATAD2, BKGD, VPS41, RYR1

Column: 41416_2019_427_MOESM5_ESM.xlsx-Sheet1-Unnamed_2
Caption: genes listed above, there were altogether four tumour pairs with such genes (Supplementary Table **4**)  Supplementary Table 4. List of genes with two different truncating mutations within a pair
Genes (43): CDK12, CDC7, TIGD7, MAP10, FIP1L1, NIPBL, FAM133A, ANK3, CACNA1D, ATAD2, UPF3A, KIF13A, DOCK5, MDN1, NT5DC1, MYO16, ENO4, TBC1D23, RBM27, VPS41, CENPC, CCDC175, ITGB4, CPLANE1, ROBO2, EML6, TRIM51, EIF4G3, ZFHX4, RGL2, SYCP1, TACC3, ZBTB7C, WASHC4, METTL6, UGT1A1, LNPEP, ABCA5, CSPG4, GLI3, WDFY3, RYR1, BKGD
